Paper: PMC13678994
Gene lists read by software from the paper's tables and supplementary files (Rummagene). Names were converted to human gene symbols, whatever the organism studied; row order is not kept.

Column: v1.xml-Table_1-Epigenetics_modifying_enzyme
Genes (29): PRMT3 METTL3 HDAC4 EZH2 SIRT2 KAT8 FTO SIRT1 HDAC1 TET2 UHRF1 HDAC3 KDM4A CARM1 METTL14 DNMT1 BRD4 SIRT7 HDAC2 TET3 ALKBH5 BRD7 SIRT6 HDAC6 SIRT4 PRMT5 TET1 PRMT6 HDAC9
